Gene lists read by software from the paper's tables and supplementary files (Rummagene). Names were converted to human gene symbols, whatever the organism studied; row order is not kept.

Genes (5): APC, BRCA1, GSTP1, PTEN, ZMYND10
Column: fgene-13-886487.nxml--Genes

Paper: PMC9539821
